Paper: PMC11862225
Gene lists read by software from the paper's tables and supplementary files (Rummagene). Names were converted to human gene symbols, whatever the organism studied; row order is not kept.

Column: 43856_2025_774_MOESM2_ESM.pdf-0-Taqman_assay
Genes (16): PLIN1, SLC2A1, LIPE, IL1A, SLC2A4, PNPLA2, LRP5, INSR, IRS1, DKK1, PPARG, IL6, CEBPA, VCP, ADIPOQ, SLC2A3

Column: 43856_2025_774_MOESM6_ESM.xlsx-Figure_3-Fig_3b
Genes (790): REL, CHMP1B, SLC24A3, ECE1, GALNT10, FOXN3, C1S, RPRD1B, ADAMTS4, XIAP, FGF1, CPS1, PARD3, KLF7, DLAT, GJA1, PCNA, PRKAR2A, BNC2, TMX3, TRHDE, LATS2, CREBRF, MAN2B2, STRN, PKD2, CCN1, PRDM1, PSMC4, MMP14, HENMT1, DNAJB4, HSP90B1, CDCA4, RFXAP, CA9, USP32, SLFN11, SBNO2, MSH6, CARNMT1, SMARCC1, SGO1, GGA2, RTL8A, ITGA3, ATP2C1, RAB3GAP1, AK5, ZBTB47, CAP1, H2AZ2, DENND1B, DENND5A, UGDH, UGP2, YWHAG, RNF187, MAN1A1, NEK7, RELN, ATP5MC2, FAT1, PLAU, ATP13A2, PEX13, TMEM123, JOSD1, FRMD4A, CIC, MYCBP, LMO4, SLBP, PAK2, DHX37, PI4K2B, RORA, STRIP2, DPYSL3, BLMH, GNPTAB, F2R, CLSPN, RNF7, TYMS, PYGL, PGAP3, RPL37, BIN3, PSAT1, COQ10B, AFF4, ENO2, TMT1A, FAM91A1, PPP1CB, BMPER, TMED8, ADNP, EMP2, RUFY1, NOP2, TTBK2, FBXW7, RPL11, GRAMD2B, TMEM200A, IGIP, NXN, KIF20A, UFC1, TOR4A, GBP2, PGK1, PDE12, OSBPL9, TM9SF4, DOCK5, PLPP3, HMGB2, KIRREL1, DHFR, SESN3, EPG5, PALLD, SEC16A, ALDOC, MCCC2, GALNT3, ABCA1, SUSD6, RHNO1, RAB30, COLGALT1, ITPRID2, WDHD1, MON1B, CCDC50, PDS5A, LMO7, FASN, GNB4, MRPL44, HOOK3, TTF2, RBCK1, AIM2, KLF9, C1RL, GBP3, CAV2, HHIP, ANXA5, AGO1, HAX1, XYLT1, CALCOCO2, SGPL1, ELP1, C6orf120, ZEB1, NPEPPS, AKAP19, ADAMTSL4, WAC, CDK7, CAMTA2, MSRB3, FTH1, JAK3, TBC1D1, CLCC1, LIMA1, CDKN2C, SSTR1, FOXQ1, GPR176, NLRP1, DOK4, SERINC3, GINS2, SLC31A1, RCN2, NPAS2, IQSEC1, SCIN, RPL34, M6PR, DNM1, ERCC2, TXNDC9, IFITM2, STXBP5, MPI, RAP2B, GSPT1, BECN1, USP53, DVL2, U2SURP, COX7C, E2F3, WWC2, DPYSL2, CH25H, UEVLD, MMP1, H2AC6, MYORG, VMA12, SSPN, USP9X, CEMIP, LANCL1, APOL1, AFMID, LEO1, FZD1, SRPRA, ST3GAL4, PHLDB2, ALDOA, TAF8, PRRC1, COL5A3, TP53, PBX3, EPB41L3, SLC25A3, EFCAB14, SMYD3, NRP2, RPS6KA3, TEPSIN, BIRC3, NAMPT, OSMR, NT5E, SLC20A2, NUFIP2, PSIP1, LAMA4, USP25, LRRC2, NEFM, XXYLT1, TANGO6, FST, RASA1, ZNF618, NEK6, SNX13, KIF11, HK2, WDR46, MINDY2, RUNX2, LRRC47, BHLHE40, INTS12, STAM, BEX1, ARL4C, MDFIC, EVL, GAL3ST4, PRKAG2, PIGS, COL5A1, AGO2, MSMO1, DUSP6, SLIT2, SERPINE1, AKR1C3, NACC2, STEAP1, TXNRD1, RETREG3, SLC26A2, CCDC186, PKIG, MAP2K1, EGR1, MANSC1, VRK3, DEPP1, GTSE1, NUP188, HP1BP3, SDC2, TES, NEURL1B, ENTPD6, TMEM127, ADAM19, PRKX, NCEH1, SSR3, SYTL2, IGF1R, RGS4, TOP2A, GALNT15, CAT, TSEN2, PFN1, CTSL, COLEC12, CORO1B, HSPB8, INAFM2, CCNL2, FMN1, LRRC59, IFI16, FGD4, SLC2A10, TGFBR2, LRP3, PTGFR, CKAP2, EOGT, MAP2K3, INSIG2, LEMD3, HSPB7, P4HA2, TMEM130, STC2, SH3BGRL, CDKN1A, CALM1, ADAM9, EIF3D, IGFBP5, SET, ACOX1, BLOC1S6, KCTD20, KRT7, ZCCHC14, TMEM87B, KCTD12, C14orf132, MINPP1, PHF10, LZTS2, HOXC8, BNIP3, KANK2, VAT1, PPME1, WDFY2, RGMB, UBE3C, SCN3A, TMEM143, PAQR7, GAS2L3, XPOT, AMOTL2, REXO1, CCDC80, ULK1, FZD7, PIAS2, FYRD1, HIPK3, UHMK1, LTBP4, MGLL, TCF7, AGPAT3, MIEN1, CA12, PARP16, IL7R, CCHCR1, HCCS, AXL, SRD5A1, RBBP4, FADS2, ANKRD13A, PCGF3, COMMD8, SATB2, ACER3, ZMIZ1, FAM107B, NECTIN2, MARK4, MMGT1, TMEM167A, HNRNPA0, STX7, NLK, EEIG2, GPR39, ICAM1, GOLGA3, TNFRSF11B, ST6GALNAC5, ACTR2, LRP11, NMT2, ARPC3, SPCS3, FANCE, MIGA1, UBR2, PDE5A, PPP1R3C, RPS6KA1, MARS1, ARPC2, LRP4, MME, LOXL4, FOSL2, SYF2, KLHDC3, ACTB, UBE2Z, PPFIBP1, SUPT16H, CXCL12, CBX5, SPC24, GOLT1B, PLPPR4, BRI3BP, LDLR, MCFD2, ERO1A, UBE2J1, ERBIN, DPP3, NPC1, BCL7A, IQGAP3, DOCK10, RAD21, CDC42, CSRP1, DPY19L4, INSIG1, PRRX1, ADAMTS1, NIBAN2, FBLN2, C1QTNF6, RNF103, CDK4, PPP3CB, RNF11, ADAMTS12, YY1, FRMD8, SURF4, MGAT4B, GFPT2, PDLIM2, PBK, MFGE8, TAF1D, NFIA, ZDHHC7, APPL2, KCNE4, KRT18, SAMM50, STX1A, GNPDA1, FAM234B, FADS1, CD2AP, RASSF4, ITGBL1, C1R, MAP1LC3B, CDK2, IGF2BP1, RAB5C, FHL1, THSD4, RPS27, VTA1, CDC25B, EFTUD2, DCBLD2, ARSJ, GLIPR1, IRGQ, TPM1, CCNY, PHLDA1, ZBTB44, HIPK2, CLCN5, ANP32E, ADGRL4, MDH2, NALCN, NUDT19, SERINC2, RPL22L1, CHST3, SCML2, SMARCA2, PAPSS2, ABL1, PCDH10, PIH1D1, WNT2, ANGPTL2, RASSF3, FAM111B, NDFIP2, SH3PXD2B, FNDC3A, SLC39A10, RAB21, AFG2A, ARPC1A, RPL27, CDC50A, MCM2, GPRC5B, PAQR4, HMGA1, NUCB2, SEMA4B, SCD, KDM5B, SLC7A5, SCUBE3, AIG1, SPARC, TP53BP2, NNMT, ASAP2, RALGPS2, NHLRC3, CDC42SE2, HR, NFKBIZ, TMEM41B, CCBE1, DDAH1, ARHGEF12, RPLP1, NPLOC4, ARHGAP18, MBNL1, TXNDC17, TMEM200B, FBXL12, NDRG1, ANGPT1, CDC42BPA, PNRC1, COX15, TXLNG, RAB27A, SERPINE2, RPL31, FURIN, IGF2BP3, LRRC15, TMEM185B, ICE1, ENTPD5, DNAAF9, MYL12B, MARCHF6, KLC2, UBE2B, CITED2, UBTD2, RFC4, GBE1, CCNE2, NF2, WIPI2, KCNK2, GPI, PSD3, GALNT1, PLAUR, KRTAP1-5, ARMH3, PIGN, DCN, HMOX1, HMGN2, RFLNB, FAM167A, TTC39B, ASF1B, RTN4, ETV1, NR1D1, ATAD2, DTX3L, HELLS, NOL9, CLDND1, TERT, MPDU1, GRIK2, SNED1, AEBP1, PDK1, LUM, EIF3J, BICC1, SH3BP2, GASK1B, CRABP2, INSR, CCDC90B, ATP6V1B2, STK24, MED8, JUNB, HJURP, OXTR, FJX1, OSR1, PLP2, AKR1C1, EI24, ATP8B1, RHOT1, RAB8A, GABRE, PPCS, KIF26B, NKAPD1, PTER, OPCML, LSS, SYNGR2, CRKL, KREMEN1, MORF4L1, PCLAF, IL1RAP, CCND1, STEAP2, LRRN3, TMEM119, DDB2, DIP2C, PFKFB4, GAS6, SNTB2, SNAI2, CALM2, MCM4, ARHGAP17, FOXK1, RPS3A, UBAP2, NEGR1, NARS1, ARHGAP35, SAP30L, ARPC5, TOR1AIP2, PGAP2, SNX6, TTC39C, EFEMP1, PABIR2, EVI5, KCTD10, SEC24A, MAP3K6, NTN4, HIF1A, VGLL3, RPL38, TMEM250, FAM20C, API5, WASF2, ANO8, TPM3, HNRNPF, SUMF2, PROS1, SOCS3, KLF10, FICD, MTURN, SLC38A10, ATXN10, RUNX1, OLFML2B, FAM111A, ITGB8, DAZAP2, ZYX, SLC4A4, MCM6, DOK5, CLDN11, HIF1AN, ASAP1, SLC44A1, TCF7L2, PLA2G12A, TCF19, NADSYN1, RCN3, P4HA1, SMIM14, MAST3, ABCB10, JAK2, PPIF, PUDP, EMILIN1, RTL8C, ALDH1L2, DMD, ABCC4, SMG6, PLK2, LPXN, PDCD6, CARHSP1, SMIM7, NPTX1, CPEB2, CTDSP1, CRIM1, FANCA, STMP1, ANKRD1, ARL6IP6, APPL1, GPAM, COTL1, DNAJB6, MAPK14, NEXN, PRSS12, MARCHF4, PDCD1LG2, MYL12A, EHD1, RAB27B, RNF168, SHKBP1, TNFRSF12A, BCL3, FAM43A, LAYN, NUCB1, ARHGEF7, CHFR, KRT19, CNOT8, TMED9, IL1R1, RHOB, PTBP3, UNKL, SYNJ2, EML4, COMMD6, TOR1AIP1, DKK1, SLC35D2, SSH1, CHURC1, ALDH1B1, PIM1, IKBKB, TNFAIP6, WNT5B, NPRL3, SAMD12, THRA, FITM2, HADH

Column: 43856_2025_774_MOESM6_ESM.xlsx-Figure_3-Unnamed_1
Genes (795): WDFY2, BECN1, DPY19L4, ANKRD1, KIF20A, MAN1A1, LAYN, STC2, USP25, RAD21, TTC39B, SLBP, PTGFR, SEC24A, GBP2, FJX1, LSS, HK2, CRIM1, NEGR1, ATP2C1, FOXQ1, FICD, LUM, SLC25A3, INSR, SURF4, AEBP1, FAM107B, ATP13A2, GRIK2, CDKN2C, PROS1, VTA1, DMD, MCM6, SLFN11, RNF168, VGLL3, SLIT2, ADAMTS4, NAMPT, TXNDC17, INTS12, EFCAB14, RHOB, LOXL4, TMT1A, GOLGA3, PGK1, SMARCA2, RPL37, UGP2, ACER3, WDR46, HSP90B1, DOK4, SAMM50, CAMTA2, PTER, HAX1, GRAMD2B, TMEM200B, PHLDB2, BCL7A, RPL34, UBR2, ASAP1, IGF1R, LATS2, PABIR2, SEC16A, SHKBP1, NECTIN2, MAP2K1, RTN4, MRPL44, PLAU, KCTD12, DNAJB6, CCND1, FOXN3, SH3PXD2B, DDB2, NEFM, NUDT19, C1QTNF6, PGAP2, FZD7, TOP2A, SERPINE2, SMG6, NPEPPS, GNPDA1, ATP6V1B2, INAFM2, ATP8B1, SNAI2, FADS2, MPDU1, TGFBR2, ADAM19, PRSS12, ARHGAP18, PDE12, RASSF3, MANSC1, BHLHE40, ITGB8, SGPL1, ZDHHC7, PARD3, PUDP, SMIM14, FHL1, CCNY, RTL8C, EMILIN1, PGAP3, CDK7, UBE2Z, HSPB7, OLFML2B, DLAT, PIAS2, MSH6, MSMO1, FAM167A, FAM43A, SNED1, RNF187, BIN3, CAT, SSTR1, UHMK1, EI24, HIPK2, FBXW7, COMMD8, CREBRF, ANP32E, API5, PCDH10, TBC1D1, CA9, HMGN2, PDLIM2, ADAMTS12, PFN1, AIG1, TOR1AIP1, UBE2J1, CHURC1, EFTUD2, C1RL, SSPN, CPEB2, KLC2, COLGALT1, NARS1, CARHSP1, HR, AGO1, PDS5A, MIGA1, VRK3, ARHGAP17, IL7R, IL1RAP, RAB27B, TAF1D, CCN1, SCML2, UGDH, MAP3K6, ARPC1A, GPAM, LANCL1, DDAH1, RHNO1, ACTR2, FAT1, MDH2, BCL3, UNKL, AGO2, P4HA2, CCNL2, HMOX1, DKK1, STRIP2, PIM1, SLC26A2, GALNT15, ENTPD6, IGIP, INSIG1, TTC39C, LRRC15, GINS2, PPCS, RNF7, PRRC1, DOCK5, CALM1, JAK3, TMEM185B, TNFAIP6, PBX3, NEURL1B, CAP1, PSAT1, EFEMP1, PDK1, PNRC1, HJURP, WAC, SYF2, RPL38, DVL2, NT5E, TNFRSF11B, RPL31, SERINC2, RAB30, SATB2, IGF2BP1, PPP1R3C, UBAP2, RFLNB, COMMD6, C6orf120, RTL8A, ARL6IP6, IFI16, FRMD4A, ADNP, LIX1L, REXO1, ARPC5, KLF7, PKD2, RGMB, APPL1, CBX5, PRDM1, FBLN2, SUMF2, ABCB10, P4HA1, CDKN1A, ACTB, E2F3, ZCCHC14, ARPC2, PIH1D1, INSIG2, CALCOCO2, TYMS, PDCD6, DNM1, SYTL2, PTBP3, PYGL, SAMD12, FOXK1, NCEH1, KCTD10, STRN, OSR1, FAM111B, RGS4, PFKFB4, LRRC47, CORO1B, ENTPD5, STMP1, NOP2, RPL22L1, AMOTL2, AFG2A, WNT2, REL, NLRP1, NADSYN1, ACOX1, BLOC1S6, STK24, SEMA4B, CLSPN, SLC35D2, SGO1, CDCA4, RNF103, TMEM250, RUNX1, FAM20C, RORA, TAF8, SNX6, GPR176, CARNMT1, CLCC1, ANGPT1, PLP2, HIF1A, RBCK1, TMEM127, UBE2B, ANKRD13A, LPXN, SRD5A1, GABRE, VAT1, PAQR4, KCTD20, COX15, CLDND1, DHX37, FST, SPC24, DPP3, AKR1C1, ENO2, C1R, GGA2, TP53BP2, BMPER, THSD4, LZTS2, GNPTAB, MBNL1, RAP2B, ATAD2, TANGO6, NDRG1, C14orf132, TPM3, MT-ND3, EIF3D, NOL9, PCLAF, MFGE8, ALDOA, CDK4, TMX3, SNX13, DPYSL2, SLC2A10, FITM2, GLIPR1, CITED2, JAK2, ACACA, PRRX1, TMEM200A, EPB41L3, PHF10, NFKBIZ, NPTX1, RPLP1, DNAAF9, USP32, GFPT2, KLF9, TES, MCM2, KCNE4, ERCC2, ZNF618, NEXN, LMO4, GBP3, GOLT1B, MARK4, FADS1, HNRNPA0, TXNDC9, RNF11, CCNE2, ICE1, IL1R1, KANK2, STEAP2, DENND5A, CCHCR1, IQSEC1, NPRL3, GNB4, MIEN1, EMP2, USP9X, ETV1, TMEM41B, MINPP1, HNRNPF, LRP3, WDHD1, FBXL12, TMEM87B, CCDC50, DOK5, ANXA5, LEO1, RPS3A, ANO8, ADAMTS1, NALCN, AGPAT3, CCDC90B, SYNGR2, ZBTB44, EEIG2, PCGF3, PPFIBP1, F2R, ST3GAL4, PIGN, SSH1, CALM2, GJA1, FANCA, TMED9, ITGA3, WASF2, MAN2B2, LRRN3, ADAM9, WWC2, TCF7, TMEM119, SDC2, SET, RASSF4, NDFIP2, CLCN5, IGF2BP3, USP53, NNMT, NPAS2, BLMH, NPC1, KIF26B, CRKL, XPOT, SPARC, STX7, ATP5MC2, ANGPTL2, BNIP3, RAB21, KRTAP1-5, MORF4L1, CNOT8, TMED8, COTL1, STAM, SMARCC1, PLPPR4, PHLDA1, SLC20A2, TXLNG, SUPT16H, HIF1AN, ZBTB47, CRABP2, SMYD3, NTN4, GPI, ELP1, RALGPS2, SPCS3, FASN, GALNT10, LEMD3, SLC7A5, STEAP1, ALDH1B1, PAPSS2, KRT18, SUSD6, GAL3ST4, LDLR, C1S, LRRC2, XXYLT1, CDC42BPA, MYORG, FURIN, CDK2, TSEN2, TMEM123, HCCS, ARHGAP35, TOR4A, RBBP4, KREMEN1, GBE1, RPS27, PAQR7, PDCD1LG2, MINDY2, ZYX, NBL1, PPIF, DEPP1, PSD3, ST6GALNAC5, TMEM167A, PDE5A, NUCB2, CPS1, RETREG3, DCN, LAMA4, ALDH1L2, IGFBP5, XYLT1, TTBK2, RPRD1B, YY1, ASF1B, MGAT4B, CD2AP, CDC42SE2, NACC2, MGLL, NIBAN2, NEK6, GTSE1, SLC38A10, SSR3, GSPT1, FAM234B, RFC4, MMP14, U2SURP, BNC2, NRP2, DPYSL3, CDC50A, MCFD2, RASA1, PALLD, MPI, TM9SF4, CCDC80, ITPRID2, PI4K2B, MYCBP, AFF4, CSRP1, ABCA1, ARL4C, TRHDE, ARPC3, IQGAP3, MCCC2, DNAJB4, CIC, TCF7L2, OSMR, KDM5B, NUP188, AFMID, VMA12, NR1D1, IRGQ, TMEM143, SESN3, ARHGEF7, PSIP1, KRT7, RUNX2, SOCS3, CEMIP, RAB3GAP1, LTBP4, BIRC3, ZEB1, CDC25B, ECE1, CDC42, GALNT1, WNT5B, MMGT1, UBTD2, EOGT, WIPI2, RCN2, PKIG, KIRREL1, PLAUR, DOCK10, KIF11, SCD, PBK, HELLS, UBE3C, SCIN, H2AZ2, RPL27, COLEC12, CH25H, RPS6KA3, MAPK14, FNDC3A, KLHDC3, NFIA, SH3BP2, FAM111A, MDFIC, MYL12B, S1PR2, SRPRA, HMGB2, FZD1, CAV2, RAB8A, ZMIZ1, PAK2, RFXAP, COL5A3, TEPSIN, ALDOC, HOOK3, PRKAR2A, RELN, CCBE1, EPG5, RPL11, GPRC5B, EML4, EVI5, OXTR, CHMP1B, DENND1B, ULK1, KRT19, MSRB3, BRI3BP, COQ10B, RAB27A, HHIP, CA12, PPP3CB, CTSL, PEX13, SLC31A1, DHFR, TP53, IFITM2, PLA2G12A, OSBPL9, TTF2, RHOT1, AKAP19, GALNT3, HOXC8, TXNRD1, JOSD1, ADGRL4, SCUBE3, TOR1AIP2, FMN1, SERINC3, LRP4, TNFRSF12A, STXBP5, DIP2C, DUSP6, MAP2K3, GAS6, TMEM130, NUCB1, YWHAG, ERO1A, NF2, NLK, NPLOC4, CXCL12, MED8, RCN3, NHLRC3, TCF19, ARMH3, SMIM7, NUFIP2, CHST3, BEX1, FRMD8, CKAP2, CLDN11, OPCML, PRKX, NXN, GPR39, THRA, FAM91A1, FYRD1, MAP1LC3B, ASAP2, CHFR, FANCE, PPME1, KCNK2, JUNB, FOSL2, RPS6KA1, SLC44A1, M6PR, ARSJ, MTURN, DAZAP2, APOL1, RAB5C, HMGA1, APPL2, UFC1, LRRC59, PLK2, PARP16, HIPK3, ABCC4, EGR1, PSMC4, TPM1, KLF10, MAST3, AKR1C3, SAP30L, AXL, ABL1, FTH1, SLC4A4, TERT, ATXN10, MMP1, H2AC6, LRP11, PLPP3, MME, OTUD7B, EHD1, SNTB2, LIMA1, LMO7, IKBKB, SERPINE1, SYNJ2, HP1BP3, BICC1, SYNRG, COX7C, RUFY1, NEK7, COL5A1, SCN3A, ERBIN, PIGS, UEVLD, NKAPD1, MCM4, GAS2L3, MYL12A, ARHGEF12, EIF3J, CTDSP1, SBNO2, PCNA, GASK1B, MON1B, STX1A, SLC24A3, SLC39A10, PRRC2B, HSPB8, ITGBL1, SH3BGRL, PPP1CB, ICAM1, DTX3L, ADAMTSL4, AIM2, PRKAG2, EVL, DCBLD2, HENMT1, FGF1, HADH, CCDC186, XIAP, FGD4, AK5, NMT2

Column: 43856_2025_774_MOESM6_ESM.xlsx-Figure_3-Unnamed_9
Genes (918): KCTD10, PPP3CB, RASA1, SH3BGRL, DSTN, TMEM123, MARCHF6, CLEC2B, HNRNPF, INPP5K, CRKL, P2RY6, CITED2, CDCA4, GBE1, RAB3IL1, RTN4, MAN2B2, HHIP, PCNA, RBBP4, PTGFR, DHX37, CD109, SEMA3D, HOXA3, SDC4, RNF103, ATAD2, TBC1D1, PDE5A, NCAPD2, MAN1A1, STEAP2, DCBLD2, BRI3BP, AKR1C2, SATB2, CAPG, NR1H2, CIC, FMN2, FST, TMEM41B, ANKRD13A, NOP10, VTA1, AGPAT3, GALNT15, CLDN11, OAS1, GLIPR2, GTSE1, PDLIM2, TNFRSF11B, DENND1B, DMD, AXL, CXCL12, BTBD2, PGK1, FADS1, PHTF2, ITGBL1, MKI67, POU2F2, SNX19, IMPA2, FITM2, SOCS3, ANAPC16, FRMD4A, OXTR, GINS2, IL1R1, ZFPM2, XIAP, CFB, SEC31A, CCDC80, NUAK1, CREG1, TMEM250, TM9SF4, PLS3, LPXN, LMO7, NOLC1, GLS, PPP1CB, MINPP1, SMARCC1, NLRP1, PROCR, LRP12, SLC7A11, TMT1A, PAWR, CTDSP1, ZBTB44, BECN1, ARHGEF7, ZBED11, ABRAXAS2, PSAT1, SAMD1, FZD6, NOP2, ENY2, GADD45A, MYOF, NARS1, KIF15, ELN, VCP, EPG5, FRMD6, ARPC3, SRGN, CARNMT1, SLC35E1, UFC1, SRPRA, NSUN2, HIPK3, USP9X, CLDND1, RASSF4, NEK7, COX15, BLTP3B, SIRT7, GALNT3, LRRC32, AKT3, FAM111A, WAC, HECA, OSBPL6, IGF2BP1, ATL3, ANO8, CCN1, FANCA, SET, TSPAN2, YWHAG, EVA1C, ZNF436, MANSC1, TTL, PSIP1, DPYD, FAM20A, SGCB, HOOK3, RGS7BP, EEF2K, DTNA, NBN, KRTAP1-5, P4HA1, C1orf198, SORT1, NT5E, FBXO22, HIPK2, CDK8, SH3PXD2A, SRPX, RNF11, PPP1R12C, UST, MYL12A, YY1, FBXL12, STK24, LMOD1, KREMEN1, COPA, PTPRM, MGAT4B, SBSN, WDR46, H2AZ2, NXN, HNRNPA0, PIGN, PLBD2, CHFR, GASK1B, AKR1C1, CCND1, PAPOLA, RUFY1, GPR180, COL1A1, SLC7A14, NFIA, UHMK1, STMP1, JAK2, DPYSL2, SFSWAP, IER5L, SYTL2, IFITM2, RBPJ, SNX6, NAMPT, PALLD, NDFIP2, VSIR, SSPN, SLC7A5, ASAP3, SKA2, SHKBP1, SMIM14, PPME1, TNFAIP6, HK2, PDK1, CTDSP2, FAM111B, EMILIN1, KIF20A, ARPC1A, DBP, ADA, CCN2, PGAP2, NFE2, PXK, NRXN3, SERAC1, ARF4, TCF19, IL1RAP, EIF2S3, FAM20C, NUSAP1, GAP43, TOR1AIP1, PABIR2, PSME3, ARHGAP18, C1RL, LTBP4, TINAGL1, DENND6A, MYORG, MCU, C10orf90, ARPIN, RHNO1, COTL1, PTP4A2, HMGB2, ETV1, SSTR1, ENDOD1, CTSB, ATP6V1B2, STK40, SEC24A, ANGPTL2, UBTD2, DDB2, PEX26, TRPC4, MYH9, MSH6, COLEC12, PLPPR2, DYRK2, KIF5B, MME, DHFR, RFC4, EXO1, AFF4, KIF11, BTD, WASF2, RTF2, EGR1, VEGFC, LRP4, PDE4DIP, CIT, PI4K2B, PARD3, TPM1, KLHDC3, EVL, SLC2A10, GBP2, EZR, TPX2, TRAF3IP2, MMS22L, STAT4, PAK2, GPRC5B, RSL24D1, RABL6, REXO1, MGLL, ACTR2, INSIG1, COQ7, RPS6KA1, SMIM10, H2AX, FGF1, TUFT1, PRKX, OLFML2B, H1-10, AREL1, KIF20B, MTURN, CDC42EP4, ST6GALNAC5, PNMA2, JDP2, THY1, PIMREG, MLYCD, CCNE2, LYSMD1, KIAA0319L, SLC35B3, FZD7, C14orf132, USP53, PIGS, APOL1, PCBP2, TRHDE, CLEC3B, SLC24A3, ITGA11, AP5Z1, SHROOM3, TSLIG3A, RFXAP, F2R, PTK2, CRIM1, GNPTAB, TPRG1L, TNFRSF12A, RPL22L1, PDLIM5, P3H1, TOR1AIP2, MANBA, UBE2J1, PYGL, GNPDA1, ALDH3A2, TNFRSF10B, LRP5, UBE3C, UGDH, VEGFA, ERRFI1, ABCA1, SBNO2, CLCC1, SLC31A1, HADH, RAD54L, PSG4, IRGQ, FOXM1, IQGAP3, CEP43, RWDD2A, WDR1, LEO1, LANCL1, NNMT, TCF3, CDKN2C, XYLT1, JAG1, LRRC59, TXLNG, LOXL3, KRT18, AKR1C3, MYPN, HERC4, ARID5B, MCM4, WDFY2, TMEM167A, PIM1, GNG12, BAG2, CANT1, GFPT2, RASAL2, SUSD6, MUC1, CDK1, FNDC3A, HSD17B12, CDK2, WDR76, TMED8, SERPINB7, SH3BP2, SNED1, RCN2, GREM1, USP25, DVL2, CLSPN, TOR4A, CNN1, TOP2A, PHLDB2, FBXO5, TMEM143, ANXA3, EEIG2, SH2D4A, UNKL, TP53, PLAU, ZNF618, DKK1, MAPK14, MAP2K3, NEURL1B, ITGAV, FLOT1, JOSD1, ARPC2, PLP2, ADAMTS12, HMGA2, BCL3, PDLIM7, BCORL1, ANKRD1, MDFIC, SERPING1, TANGO2, SCFD1, GARS1, C1R, EVI5, ZC3H6, MFSD6, NCAPG, SPCS3, PLA2G12A, ALDH1B1, DUT, COLGALT2, GXYLT1, F2RL2, FNIP2, DAZAP2, FANCG, ITGA5, MYADM, ZNF395, SGPL1, ULK1, FZD1, IL13RA1, CEMIP, TAF8, PRRC1, RAB27A, AKAP12, GALNT10, COL1A2, MORF4L1, MMP14, PSG5, RAB8A, MARS1, PLK4, ARL4C, TAGLN, PRR15, ZYX, PTPRQ, SPARC, ANXA5, ECE1, FANCE, ACOX1, ADAMTS1, LMNB1, HERPUD1, GPC6, AMOTL2, ARL6IP6, MCM2, LPCAT1, HAPLN1, PPIF, MAST3, ASF1B, PRKAG2, STEAP1, TXNRD1, PIP4K2C, NALCN, ADAMTS7, HIF1A, JUNB, SEMA3B, RECK, GREM2, MTPN, MSRB3, PRSS12, PIH1D1, CLCN5, KIF4A, SCN3A, FERMT2, ZDHHC9, NMT2, LDLR, NAA15, NEDD9, LOX, WIPI2, CCNB2, ATP8B2, DDAH1, PRKAR2A, TANGO6, TBC1D24, GPNMB, VGLL3, GNB4, PBK, BLMH, GNS, RNF168, FAP, TSEN2, CYP1B1, SCD, E2F2, WNK4, GLIPR1, LRP11, NCKAP5, FAM43A, KLF10, CAMK2N1, PLPPR4, DDX11, PTPRB, HSPB7, AJUBA, AFAP1, MAP1LC3B, GOLT1B, ATP2C1, RUNX1, BIN1, FBLN2, HAX1, PROS1, IQSEC1, IL7R, ATP8B1, ZNF469, CTSL, KCNK2, CDC42SE2, TBCEL, TGOLN2, CAV2, ESPL1, NPEPPS, PTER, ABCA9, PEX13, LIMCH1, SLIT3, ACTB, BNIP3, STC2, SHMT2, MINDY2, NUDT19, ZNF292, DPY19L1, THBS1, PAQR4, CDC50A, ABHD2, MMP1, KIAA1217, ZMAT2, SGO1, CCDC186, PDP1, PWWP3A, NDRG1, DPY19L3, GRK2, SLBP, THBS2, CBX5, IGFBP5, HAS2, RHOB, STRIP2, ENO2, ADAMTSL4, EHD1, RABGGTB, FTH1, MID1IP1, CA12, SREBF1, ITGA3, SSR3, RNF7, RIOX2, TMEM170A, B3GALT2, TNFAIP1, ABCB10, COL4A2, PLEKHA4, PTMA, SLFN11, PLK2, DLAT, LOXL4, CORO1B, NCAPG2, FKBP9, C1S, MPI, ADH1B, ASPM, PGAP3, STK39, TNFRSF1A, MT1E, HSD3B7, RAB15, NISCH, SLC2A3, KCNMA1, ERCC2, HJURP, TACC3, IFI16, DNAJB4, LEMD3, COX7C, SIN3A, SMAD2, MRPL44, ARSJ, BEX1, NIBAN2, ASAP1, BHLHE40, CAP1, UBE2Z, SERINC2, LASP1, COMT, ALDOA, RUMY2, ZPR1, CD44, STX7, SCUBE3, THRA, BIRC5, RPRD1B, MARCKSL1, RETREG3, TUSC2, TMEM127, E2F8, PHLDA1, CMTM3, DEPTOR, ATAD5, COLGALT1, CAMTA2, NEXN, SCAMP1, SMPD1, RAP2B, EFEMP1, SCML2, FHL1, PRRX1, CAMKK1, ACER3, LUM, HOXC8, TMEM184B, GM2A, HP1BP3, EPHA2, KANK2, FRMD8, FYRD1, ACTA2, PUS1, FURIN, SERPINE2, PKD2, PDCD1LG2, CPS1, CHURC1, TMED9, TTF2, NCOR2, CCDC90B, SHCBP1, SYNPO2, CH25H, FAM162A, TES, ACAA2, PLPP3, CDKN2D, ABL1, RARRES1, TPM3, WWTR1, RBMS1, DDX21, KIFC1, GAS6, IKBKB, PDGFRA, SMIM7, SAMD12, DOCK5, API5, LTBP1, CSRP1, PER3, SLC20A2, ZDHHC7, PDS5A, GSPT1, EFCAB14, SCN9A, F3, SGK1, TRPS1, BMPER, ADNP, MCCC2, HR, CD2AP, RAB27B, AKIRIN1, BMAL2, CKAP2, VAT1, CHST3, SDC2, PDE12, ATXN10, NTN4, CA9, NEGR1, BLOC1S6, ATP6V1E1, SEMA4B, ARPC5, CDK6, KCTD20, APRT, NDC80, DOT1L, MARCHF4, NCEH1, KIT, EPB41L3, COL16A1, CARHSP1, TMEM200A, PLCB1, TMEM126B, ECHS1, SPC24, DTX3L, CNN2, HUS1, BST1, NRAS, TPI1, TCF7L2, APPL2, CPA4, SH3BP4, RRM1, RAD21, EML4, MPZL1, PSKH1, DNAAF9, UBE2B, WNT2, MBNL1, NHLRC3, IGIP, AIM2, WTAP, PPP6C, RFLNB, CAT, SNRPA, CDT1, C11orf87, TNFRSF21, CD47, METTL9, RAB21, NADSYN1, STIL, LMO4, RGS4, VPS26A, MAP3K6, BCLAF3, PDE1C, CDON, NPRL3, E2F3, SLC25A3, PIAS2, NHSL3, TK1, IGF2BP3, CDC42BPA, GPR39, TMEM106B, LIFR, KDM4C, LRRC47, TYMS, PAPSS1, HCCS, IDI1, KTN1, FHL2, ARPC4, C1GALT1, LRRN3, ANP32E, KCTD16, CCDC50, SEMA3C, VGLL4, FMNL2, KDM5B, EOGT, EHBP1, ELF2, RAB3GAP1, FOSL2, GPR176, CENPA, DENND5A, AFMID, THSD4, RHOT1, KLF9, CDC25B, YPEL1, MIGA1, CCBE1, ACTN1, PHF10, OSMR, EMP2, CALD1, WNT5B, SIKE1, RRM2, PCK2, BLTP3A, RRP15, BTBD3, NACC2, TMEM119, ADAM19, FJX1, MYL9, PTPRF, ELP2, ITGB1, NPAS2, NOL6, AEN, STXBP5, LATS2, KIF18B, DTL

Column: 43856_2025_774_MOESM6_ESM.xlsx-Figure_3-Unnamed_10
Genes (920): ANGPTL2, AFMID, TPM1, TSLIG3A, PCK2, LMO4, NAMPT, LTBP4, CLCN5, PIP4K2C, TAF8, KLF10, IFI16, SMARCC1, EXO1, LRRN3, HMGA2, COTL1, FTH1, RNF7, MSRB3, H2AZ2, EPHA2, ENDOD1, RAB15, TMEM184B, FNIP2, SIKE1, PLPP3, PBK, MAP1LC3B, H2AX, MLYCD, MARCKSL1, THRA, ANKRD1, NEDD9, TSEN2, KANK2, HHIP, TNFRSF21, GLIPR1, ENY2, STC2, BCL3, NCOR2, MBNL1, CAV2, CREG1, FHL2, TBCEL, API5, HUS1, BCLAF3, EMP2, NPAS2, ARHGAP18, HAS2, FAM43A, SRPRA, ASAP1, NFE2, EMILIN1, COLEC12, SH3PXD2A, CXCL12, C10orf90, PIM1, KRTAP1-5, ALDH3A2, COX15, SLC35E1, CDKN2C, CLEC2B, USP25, HAPLN1, EZR, DNAJB4, SLBP, RUFY1, DTL, TPX2, DSTN, P3H1, OAS1, MAP3K6, PLEKHA4, RRM1, SHMT2, RARRES1, ATP2C1, SLC25A3, FST, MMP14, WIPI2, FAM20C, CLEC3B, AIM2, FOXM1, DENND1B, MIGA1, AKT3, GSPT1, ESPL1, KCTD10, PPP1CB, PHTF2, SOD2, FGF1, ST6GALNAC5, CMTM3, MYL12A, RIOX2, GRK2, NCEH1, SPARC, CPS1, ITGBL1, CDC42BPA, CBX5, ZNF292, PIMREG, CNN2, MTURN, RFLNB, APOL1, STK24, KLHDC3, IER5L, RAB3GAP1, RPRD1B, CNN1, LOX, CAPG, SERPING1, NCAPG, PTPRQ, CD2AP, PNMA2, HAX1, ATL3, SLC7A11, AXL, VCP, ACTR2, DPY19L1, FJX1, PTK2, IDI1, NUSAP1, PDLIM7, COLGALT1, BLMH, ANP32E, GREM1, NACC2, PAQR4, NISCH, ZMAT2, FBXO22, CANT1, PROCR, FAM20A, ELF2, SYNPO2, PDGFRA, BNIP3, TES, MMP1, MCM4, COL1A2, FLOT1, TMEM41B, PEX26, RFC4, GBP2, NALCN, CD47, TNFRSF11B, VEGFA, FRMD4A, ZDHHC9, PI4K2B, EPB41L3, EHBP1, TMEM200A, VPS26A, ZFPM2, ITGA5, TNFAIP1, TAGLN, SLC7A5, FAP, PTER, OSBPL6, CDCA4, ARL4C, TMEM250, AGPAT3, PDK1, GREM2, TCF7L2, STX7, YWHAG, NUDT19, DDX21, ZBED11, MYPN, TRPS1, BRI3BP, RAP2B, PCBP2, F2R, FURIN, NCAPD2, MGAT4B, ACTA2, SNX19, EEIG2, RHOT1, SREBF1, PDLIM2, AJUBA, AKIRIN1, ANO8, SMPD1, SLC2A3, SSR3, PIH1D1, EFCAB14, DMD, KRT18, SLIT3, WNT5B, HECA, TMEM123, TPM3, CCNB2, HSD17B12, WDR46, CD109, HIPK3, TBC1D24, ALDH1B1, BTBD3, NBL1, STRIP2, ITGB1, ELN, SDC4, F2RL2, SATB2, SORT1, COL1A1, JAG1, KIF15, ECE1, TRHDE, NRXN3, DPYD, GNPTAB, GFPT2, UBE2B, ADAMTS1, SNRPA, KDM4C, PLP2, ARSJ, CCDC90B, CAMTA2, PDE1C, RABGGTB, CORO1B, ERCC2, ACTN1, TXNRD1, GOLT1B, FMN2, COX7C, RAB21, BEX1, SYTL2, AEN, DENND6A, MAST3, NDC80, DDAH1, NPRL3, TANGO2, SDC2, PTPRF, STIL, DLAT, JDP2, DBP, AKR1C3, SSTR1, MINPP1, EML4, NAA15, TANGO6, CCBE1, CHST3, RNF11, TPI1, AP5Z1, RAB3IL1, NOP10, EGR1, SOCS3, GALNT15, PLA2G12A, LIX1L, SCN3A, KIFC1, COPA, EIF2S3, MFSD6, ANXA3, YY1, EVL, LPXN, UBE3C, BECN1, LANCL1, PRKX, CHURC1, NBN, SRPX, LYSMD1, HSD3B7, PER3, SIRT7, RABL6, LMOD1, PHLDA1, RAD54L, FHL1, ADAMTS12, PAPOLA, SMIM14, TMEM126B, CEMIP, PYGL, FITM2, NHSL3, HOOK3, SCD, HK2, TTF2, ANXA5, CCNE2, PPME1, CCN1, CA9, TNFAIP6, ATP6V1B2, TPRG1L, EOGT, LRP5, STEAP1, NEXN, ZC3H6, HCCS, STEAP2, COL4A2, OLFML2B, LEO1, GPR39, SEC24A, ABCA1, NIBAN2, EFEMP1, TMEM119, CEP43, P4HA1, PTPRM, TOR1AIP2, MKI67, KIF20B, UGDH, ARPC3, CCDC80, GPR180, ZPR1, PPP1R12C, MRPL44, PPIF, RGS4, NARS1, FBXO5, MME, CCND1, IQGAP3, COQ7, IL7R, ACTB, PAPSS1, MT1E, INPP5K, LMNB1, SLC31A1, TM9SF4, HOXC8, MT-ND6, PDP1, ARL6IP6, ADAM19, ACER3, MDFIC, REXO1, SH2D4A, MUC1, IRGQ, TMT1A, RCN2, GTSE1, NDFIP2, SLFN11, ATP8B2, RWDD2A, PDE12, PEX13, CDC25B, IKBKB, MCCC2, WAC, IL1RAP, SAMD1, TRPC4, ARPC5, CH25H, CDK6, SBSN, MANBA, TNFRSF12A, ATAD5, CTDSP1, APRT, SFSWAP, FKBP9, PTP4A2, CARHSP1, SCML2, SEMA4B, AKR1C2, PSG4, FZD7, OTUD7B, RHOB, TMED8, IL1R1, PGK1, RETREG3, KCNK2, GNB4, GLS, SCFD1, HNRNPA0, NCAPG2, ATP8B1, PGAP3, SAMD12, SERPINE2, TACC3, CCDC50, NLRP1, ASPM, HIPK2, VSIR, IMPA2, CLCC1, TP53, ACOX1, TMEM143, ITGA11, LRP4, COMT, DDB2, LEMD3, CDT1, ULK1, CCDC186, CDK1, NHLRC3, BIN1, DENND5A, KIF18B, TNFRSF10B, MYORG, RASAL2, LTBP1, VTA1, LIFR, ETV1, CIT, ALDOA, JUNB, ZNF395, PARD3, FANCE, ADAMTSL4, TCF3, DHX37, WTAP, CSRP1, HERPUD1, RHNO1, VGLL4, PHF10, LASP1, NEK7, NPEPPS, WWTR1, ABRAXAS2, MPI, CHFR, USP53, GPRC5B, LUM, VGLL3, GADD45A, LOXL4, ARPC1A, TMEM167A, SET, RGS7BP, KCNMA1, RSL24D1, TYMS, MMS22L, LPCAT1, KIF20A, ARID5B, KREMEN1, SGPL1, ADNP, THY1, SLC35B3, RBPJ, C1RL, RBBP4, TMEM127, H1-10, BAG2, STAT4, HOXA3, ABCB10, PRRX1, IGF2BP1, OSMR, CFB, NMT2, HJURP, ATP6V1E1, GALNT10, TUFT1, FRMD6, FERMT2, MINDY2, IL13RA1, DOCK5, RFXAP, NADSYN1, MYOF, ATAD2, PLCB1, DYRK2, LRRC59, MCU, RPS6KA1, THBS2, CYP1B1, IGF2BP3, DPYSL2, ZDHHC7, MYL9, CRKL, DAZAP2, SEMA3B, SGK1, PSIP1, MAP2K3, SUSD6, GBE1, UST, SERPINB7, PABIR2, CDC50A, DNAAF9, PSME3, GPC6, WNK4, MGLL, IGIP, ATXN10, BMAL2, CENPA, BST1, RECK, SMIM7, EHD1, PSAT1, PLK2, THSD4, ELP2, METTL9, SBNO2, SEMA3D, PDCD1LG2, RUNX1, PALLD, ABHD2, SHCBP1, PIGS, SMAD2, PTPRB, ERRFI1, SEC31A, SKA2, TOP2A, RBMS1, RASA1, CLSPN, ADA, FBLN2, DTNA, HP1BP3, OXTR, HMGB2, FMNL2, COLGALT2, SLC2A10, SH3BP4, SNX6, ASF1B, LIMCH1, NEGR1, BMPER, AKR1C1, PRSS12, CDKN2D, FANCA, PLPPR4, PGAP2, SNED1, MCM2, ARPC4, PLBD2, BLOC1S6, FAM111A, MTPN, ASAP3, FRMD8, SEMA3C, RNF168, CTSL, ECHS1, TCF19, SERAC1, UHMK1, CPA4, KIT, NT5E, ITGAV, NOLC1, NFIA, BHLHE40, GAS6, ENO2, FBXL12, UHRF1, VAT1, RAB8A, RAB27A, RNF103, IFITM2, HNRNPF, PDE4DIP, SSPN, FAM162A, MAN1A1, TOR1AIP1, PUS1, SGO1, ZNF436, CDON, SCN9A, HERC4, FAM111B, CDC42EP4, FNDC3A, SH3BP2, TMED9, SLC24A3, GXYLT1, FZD6, GM2A, STK39, ANKRD13A, ABL1, TNFRSF1A, TOR4A, SLC7A14, TBC1D1, KCTD16, DKK1, BLTP3A, RASSF4, LOXL3, CDC42SE2, ARPC2, MORF4L1, UBE2Z, CCN2, PRKAG2, DDX11, AFF4, PIGN, B3GALT2, HR, DHFR, ARF4, CALD1, PRR15, CTDSP2, RTN4, DOT1L, PIAS2, E2F2, FADS1, RAD21, PLK4, SLC20A2, GASK1B, C11orf87, WDR1, TTL, KIAA0319L, BTD, MAPK14, TINAGL1, UNKL, LRRC47, ZNF469, HADH, MPZL1, RAB27B, CA12, NSUN2, SCAMP1, NTN4, TMEM106B, UBTD2, EVI5, CKAP2, LRRC32, ADAMTS7, DUT, GNG12, RTF2, DPY19L3, IQSEC1, PRRC1, CD44, APPL2, FYRD1, ADH1B, LRP12, SPCS3, WDFY2, LDLR, ZYX, S1PR2, STK40, UBE2J1, AKAP12, NUAK1, CLDN11, MSH6, PDE5A, RUMY2, GPR176, GINS2, NEURL1B, PSG5, C1S, KIF4A, C1GALT1, GPNMB, ITGA3, ARHGEF7, ZNF618, UFC1, GALNT3, PRKAR2A, ACAA2, STXBP5, TGOLN2, P2RY6, DEPTOR, POU2F2, TSPAN2, XIAP, SIN3A, MAN2B2, FOSL2, CDK2, FZD1, ZBTB44, PPP3CB, F3, EVA1C, GLIPR2, PSKH1, USP9X, PKD2, KIF11, BLTP3B, C14orf132, SPC24, SGCB, PDLIM5, SMIM10, CLDND1, MYH9, INSIG1, SYNRG, PLAU, E2F3, ANAPC16, KLF9, JAK2, AFAP1, SHKBP1, SCUBE3, LATS2, NXN, PCNA, WASF2, TRAF3IP2, MARCKS, C1R, AMOTL2, NDRG1, SERINC2, KIF5B, PHLDB2, WNT2, EPG5, KIAA1217, SRGN, NCKAP5, XYLT1, RRM2, KTN1, THBS1, LRP11, CAMK2N1, KDM5B, MANSC1, TMEM170A, COL16A1, JOSD1, RPL22L1, BIRC5, PLS3, GAP43, STMP1, CAT, NOP2, CARNMT1, BCORL1, CAMKK1, MID1IP1, VEGFC, CRIM1, CTSB, ABCA9, C1orf198, NNMT, TK1, PXK, GNS, TUSC2, NR1H2, CITED2, TXLNG, FANCG, DVL2, DCBLD2, PAWR, AREL1, LMO7, HSPB7, CIC, PTGFR, PTMA, MYADM, PPP6C, RRP15, SHROOM3, EEF2K, DTX3L, SH3BGRL, NRAS, GNPDA1, WDR76, NOL6, IGFBP5, PAK2, CDK8, PDS5A, PROS1, E2F8, CAP1, YPEL1, KCTD20, HIF1A, BTBD2
